Paper: PMC2833258
Source: Rummagene, which extracts columns of genes from supplementary tables. Genes are given as human symbols even where the study used another organism, and not in the table's order.

Column: 6605570a.nxml--Unnamed_1
Caption: on FSCN1 because it was listed as the top candidate in the expression profile (**Table 2**)  Top 20 genes that were down-regulated by >0.5-fold in miR-145 transfectants in comparison with the controlFSCN1FAM3CLOC203547FUCA2GOLM1TMEM9BPCBP2MGC15634GMFBACBD5TGFBR2NIPSNAP1SWAP70DTD1PDCD4AADACL1NDUFA4PPP3CANINTMEM116
Genes (18): NCEH1, NIN, PDCD4, FAM3C, GMFB, FSCN1, TMEM9B, TGFBR2, PPP3CA, SWAP70, GOLM1, COXFA4, FUCA2, PCBP2, DTD1, ACBD5, NIPSNAP1, TMEM116
